Gene lists read by software from the paper's tables and supplementary files (Rummagene). Names were converted to human gene symbols, whatever the organism studied; row order is not kept.

Genes (36): CYP7B1 STK4 CACNA1C SLC32A1 CACNB2 PTGIS CACNA1I FAM178B RBX1 YWHAE NALCN EPO ANKS1B CHRNB4 VAC14 KMT2E EIF2AK2 PRKD3 DPEP1 THRB HCN1 MITF GRM3 PRKD1 ARID5B PBRM1 NT5C2 CACNA1D ABCC8 ERBB4 CSMD1 GNL3 MAPT PSMC3 FES MAD1L1
Column: 41537_2025_670_MOESM2_ESM.xlsx-Supplementary_Table_17-Supplementary_Table_17_Drug-gene_interactions_for_pleiotropic_genes_between_SCZ_and_CMR_phenotypes

Genes (21): SUFU CHRNA5 PBRM1 MAD1L1 DPYD CACNA1I ACE CACNA1C PRKD3 CHRNA3 NT5C2 PMS2 TSHB MAPT SLC12A4 MYO1H FAM178B DOT1L KMT2E ATP2A2 NRP1
Column: 41537_2025_670_MOESM2_ESM.xlsx-Supplementary_Table_18-Supplementary_Table_18_Drug-gene_interactions_for_pleiotropic_genes_between_SCZ_and_skeletal_DXA_phenotypes

Genes (25): KCNMA1 NT5C2 SUFU KMT2E FHIT ERBB4 SP1 FES ARID1A HCN1 ANKS1B KCNB1 CACNA1C DRD2 GRIN2A CHRNB4 EGF DPYD MAPT MAD1L1 ZNF804A CACNB2 ABCB1 ITIH3 NALCN
Column: 41537_2025_670_MOESM2_ESM.xlsx-Supplementary_Table_19-Supplementary_Table_19_Drug-gene_interactions_for_pleiotropic_genes_between_SCZ_and_abdominal_MRI_phenotypes

Paper: PMC12480580
